Paper: PMC9358491
Gene lists read by software from the paper's tables and supplementary files (Rummagene). Names were converted to human gene symbols, whatever the organism studied; row order is not kept.

Column: atm-10-13-725.nxml--Protein_name
Caption: The primer sequences for the target genes and internal control gene are shown in **Table 1**  Primer sequences used for RT-PCRβ-actinGRP78IRE1PERKATF6LC3Atg5Atg7Atg12
Genes (5): ERN1 EIF2AK3 HSPA5 ATF6 MAP1LC3A
